Paper: PMC11882725
Gene lists read by software from the paper's tables and supplementary files (Rummagene). Names were converted to human gene symbols, whatever the organism studied; row order is not kept.

Column: 10519_2025_10213_MOESM2_ESM.xlsx-Supplementary_Table_S12-Unnamed_18
Genes (22): TRAFD1, KMT2D, ZBTB7A, NAA25, PFDN1, PTPN11, IGIP, STAU1, PCDH17, ZMIZ2, TMEM229A, WNT1, RHEBL1, MAIP1, TET2, TMEM182, ALDH2, HECTD4, ACAD10, PREX1, CSE1L, PURB

Column: 10519_2025_10213_MOESM2_ESM.xlsx-Supplementary_Table_S12-Unnamed_19
Genes (25): TET2, OLA1, MYO1G, SPATS2L, ARL17B, ALDH2, PPA2, LOC124906010, HBEGF, HECTD4, ARFGEF2, TRAFD1, RPL6, MAP2K2, PRDM11, STAU1, BRAP, CYSTM1, RHEBL1, RPH3A, APC, DDX27, DDN, DHH, PPIA

Column: 10519_2025_10213_MOESM2_ESM.xlsx-Supplementary_Table_S12-Unnamed_20
Genes (33): NREP, HBEGF, PPIA, PTPN11, TET2, DDX27, HECTD4, APC, NMNAT2, SPATS2L, BRAP, AGBL4, UBXN2A, KIAA1328, CSE1L, CCDC85A, SH2B3, NAA25, ACAD10, ATAD2B, WNT3, ATXN2, PRDM11, STAU1, MFSD2B, OLA1, KMT2D, DDN, ARFGEF2, CUX2, ZBTB7A, ELAVL4, ALDH2

Column: 10519_2025_10213_MOESM2_ESM.xlsx-Supplementary_Table_S13-Unnamed_18
Genes (8): APOC1, PURB, RHEBL1, PPIA, WNT1, APOE, ZMIZ2, OGDH

Column: 10519_2025_10213_MOESM2_ESM.xlsx-Supplementary_Table_S13-Unnamed_19
Genes (8): H2AZ2, DDN, APOC1, ZMIZ2, MYO1G, PPIA, PURB, DHH

Column: 10519_2025_10213_MOESM2_ESM.xlsx-Supplementary_Table_S13-Unnamed_20
Genes (8): ZMIZ2, NECTIN2, TOMM40, PPIA, APOE, DDN, H2AZ2, APOC1

Column: 10519_2025_10213_MOESM2_ESM.xlsx-Supplementary_Table_S14-Unnamed_20
Genes (6): DNAJC1, TOMM40, SKIDA1, APOE, MLLT10, NECTIN2
